Paper: PMC7735754 (part 2 of 5)
Gene lists read by software from the paper's tables and supplementary files (Rummagene). Names were converted to human gene symbols, whatever the organism studied; row order is not kept.

Column: elife-55500-supp2.xlsx-sh_hnRNPK-GeneName
Genes (1576): AACS, AADAT, AAK1, AARSD1, ABCA7, ABCC10, ABCC3, ABCC4, ABCC5, ABCD4, ABHD14B, ABHD3, ABI2, ABLIM1, ABR, ACAD10, ACAD8, ACOT11, ACOT8, ACOT9, ACOX1, ACSF2, ACSF3, ACSL4, ACSS1, ACTMAP, ACTR1B, ADAM15, ADAM8, ADAMTS7, ADCK5, ADCY3, ADCY6, ADD3, ADGRB2, ADGRL2, ADH6, ADPRHL1, ADRM1, ADSS1, AFDN, AFG1L, AFMID, AFTPH, AGAP1, AGAP5, AGAP9, AGTPBP1, AHI1, AKAP17A, AKAP8L, AKAP9, AKR1C2, AKR1E2, AKT1, ALAD, ALDH4A1, ALG10B, ALG13, ALG2, ALS2CL, AMBRA1, AMDHD1, AMMECR1L, AMPD2, ANKAR, ANKHD1, ANKLE2, ANKMY1, ANKMY2, ANKRD10, ANKRD13A, ANKRD13D, ANKRD17, ANKRD18A, ANKRD23, ANKRD27, ANKRD52, ANKRD54, ANKS6, ANXA11, ANXA13, ANXA6, AOPEP, AP1B1, AP1S2, AP5Z1, APAF1, APH1B, APOBEC3F, ARAP3, ARFGAP1, ARFIP2, ARHGAP11B, ARHGAP33, ARHGAP44, ARHGAP5, ARHGEF11, ARHGEF40, ARHGEF7, ARHGEF9, ARL14EP, ARMC7, ARMC8, ARMCX6, ARMH3, ARPC4-TTLL3, ARPP19, ARRB2, ARSK, ARSL, ARVCF, ASAP3, ASB9, ASH2L, ASIC1, ASIC3, ASL, ASMTL, ASPH, ASXL1, ASXL2, ATAT1, ATG13, ATG16L1, ATG16L2, ATG4B, ATP5MF, ATP5PF, ATP6V0A1, ATP6V1B1, ATRIP, ATRX, AURKB, AXIN1, AZIN1, B4GALNT4, B4GALT2, B4GALT3, BAG6, BAIAP2L2, BAZ1B, BAZ2B, BBIP1, BBLN, BCAP29, BCAS3, BCHE, BCL10, BCL2L2, BCL2L2-PABPN1, BCL9L, BCORL1, BCS1L, BDKRB2, BET1L, BICC1, BICD1, BICDL1, BICRA, BIN1, BIN3, BIVM, BIVM-ERCC5, BLOC1S1, BLTP1, BMP1, BNIP2, BOK, BOLA1, BPTF, BRCA1, BRCC3, BRD1, BRD7, BRF1, BROX, BRPF1, BSDC1, BSG, BTBD16, BTBD2, BTD, C11orf24, C12orf76, C1orf159, C1orf174, C1orf21, C1orf52, C20orf96, C21orf58, C6orf62, C8orf58, C9orf85, CA11, CAAP1, CACNG7, CACTIN, CALCOCO1, CALM2, CALML4, CAMKK2, CAPN2, CAPN7, CAPRIN2, CARD19, CARD8, CARS1, CASK, CASP7, CASP9, CAV2, CBS, CBX4, CCDC106, CCDC125, CCDC150, CCDC57, CCDC92, CCM2, CCNJL, CCNL2, CCNT2, CD151, CD40, CD44, CD46, CD47, CDA, CDC42BPA, CDCA7, CDK11A, CDK5RAP2, CEACAM1, CELSR1, CELSR2, CENPN, CEP131, CEP164, CEP170, CEP295, CEP41, CEP43, CEPT1, CERS4, CFAP68, CFLAR, CHCHD7, CHEK1, CHN1, CHRNA5, CIB2, CIMAP1B, CIZ1, CKLF, CLASP1, CLASRP, CLCC1, CLCN6, CLDND2, CLIP1, CLK1, CLMB, CLN6, CMPK1, CNEP1R1, CNPY3, CNTNAP3B, CNTRL, COASY, COG3, COG7, COL27A1, COL6A2, COMMD6, COPZ2, COQ10A, COQ8B, CORO2A, COX11, COX5B, CPNE2, CPSF4, CRAMP1, CRAT, CRB3, CRBN, CREB1, CREB3L4, CRELD1, CRELD2, CRK, CROCC, CRTC3, CRYZ, CSF1, CSNK1E, CST3, CSTPP1, CTIF, CTNND1, CTNS, CTSL, CUL5, CYB5D2, CYBC1, CYP4F3, D2HGDH, DAB2IP, DAPK2, DBP, DCAF10, DCAF15, DCAF7, DCAF8, DCAKD, DCBLD1, DCLK2, DCTN2, DCUN1D2, DDB2, DDR1, DDX10, DDX17, DDX59, DDX60L, DEAF1, DELE1, DEMA1, DENND10, DENND3, DENND4A, DENND5A, DERA, DESI1, DESI2, DGCR6, DGKA, DGKQ, DGLUCY, DGUOK, DHRS4L2, DIAPH1, DICER1, DIDO1, DIP2C, DIPK1B, DIS3L2, DLG4, DLG5, DLX4, DMKN, DMPK, DMXL2, DNAAF3, DNAAF4, DNAJB14, DNASE1, DNM1, DNM1L, DNMT1, DNMT3A, DNMT3B, DOCK10, DOCK5, DOCK6, DOCK9, DPH3, DPH5, DPH7, DPP7, DPP8, DPY19L3, DPY19L4, DPYD, DRC4, DST, DUS3L, DUSP18, DVL1, DYNC1I2, DYNC2LI1, ECHDC2, ECT2, EEPD1, EFEMP2, EGFR, EHBP1, EHBP1L1, EID2B, EIF3F, EIF4H, EIPR1, ELMOD3, ELOB, ELOVL5, EME1, EML1, EML2, ENDOV, ENGASE, ENO3, ENOSF1, ENTPD5, ENTPD6, EPB41, EPB41L1, EPB41L2, EPB41L4A, EPB41L5, EPC1, EPHB2, EPS8L1, EPS8L2, ERBIN, ERCC6L2, ERI2, ERICH1, ERVK3-1, ESPL1, ESYT2, ETFRF1, ETV4, ETV5, EXOC3, EXOC7, EZH1, FAAP100, FAM107B, FAM114A1, FAM131A, FAM135A, FAM149A, FAM168A, FAM177A1, FAM193B, FAM20C, FAM219B, FAM228B, FAM229B, FAM24B, FANCA, FANCC, FANCD2, FBL, FBRS, FBRSL1, FBXL18, FBXO17, FBXO22, FBXO38, FBXO44, FBXO46, FBXO9, FBXW11, FBXW5, FCHSD1, FCSK, FDPS, FGB, FGFR1, FHIP1B, FHIP2A, FHIP2B, FIBCD1, FIBP, FKBP10, FKBP15, FLCN, FLNA, FLNB, FLRT3, FLT4, FN1, FNBP1L, FNBP4, FOCAD, FOXP1, FOXRED2, FRYL, FSD1, FUBP1, FYRD1, FZD3, G2E3, G6PC3, GAL3ST1, GALNS, GALNT7, GALT, GANC, GAS2L1, GAS6, GATD1, GDPD5, GEM, GEMIN4, GEMIN7, GEMIN8, GGACT, GID4, GIT2, GLB1L2, GLG1, GLI4, GLP2R, GLYR1, GMPR2, GNPAT, GNPDA2, GOLGA4, GOLGA8A, GOLGA8B, GORAB, GPBP1, GPC2, GPR108, GPRASP2, GPSM1, GRAMD1A, GRB10, GRB7, GSDMB, GSK3A, GSK3B, GSTM4, GTF2IRD1, GTPBP10, GTPBP6, GTSE1, GUCD1, GUK1, GUSB, GYS1, H2AC6, HACL1, HAGHL, HAPLN3, HAUS5, HAUS7, HCFC1, HDAC10, HDAC11, HDAC7, HEATR3, HEATR6, HECTD1, HECW1, HEMK1, HES4, HEXD, HGSNAT, HIKESHI, HINT1, HM13, HMG20B, HMGCL, HMGN2, HNF4A, HNRNPA1, HNRNPDL, HNRNPH3, HNRNPM, HOMEZ, HPCAL1, HR, HROB, HSD11B1L, HSF4, HSPA12A, HUWE1, HYAL3, ICAM3, IDH3B, IDH3G, IDUA, IFI27L1, IFT122, IFT140, IFT27, IFT80, IFT81, IFT88, IGFLR1, IGSF3, IKBKB, IMMP1L, IMPA1, IMPDH1, INCENP, ING2, ING3, ING5, INO80E, INPP5K, INVS, IPO8, IQCB1, IQSEC1, IQSEC2, ISOC2, IST1, ITGA2B, ITGA6, ITGB1BP1, ITGB3BP, ITM2C, ITPR3, ITSN1, IVD, IVNS1ABP, JADE2, JAG2, JMJD1C, KAT2A, KAT5, KAT7, KATNB1, KBTBD3, KCNAB2, KCTD13, KDM3A, KDM4C, KHDC4, KHSRP, KIAA0319, KIAA0586, KIAA1217, KIF13A, KIF18B, KIF21A, KIF23, KIFC2, KIFC3, KIRREL1, KITLG, KIZ, KLC1, KMT2D, KMT2E, KMT5A, KMT5B, KMT5C, KPNA4, KRABD3, KRAS, KRT7, KRT80, KSR1, KYAT1, L3HYPDH, L3MBTL2, LAMA5, LAMTOR3, LARP1B, LARP6, LCORL, LDLR, LEAP2, LENG8, LEPR, LGALS8, LHFPL2, LIMCH1, LIN7B, LINS1, LMBR1L, LMF1, LMNTD2, LMO7, LPIN1, LPIN3, LRCH3, LRIF1, LRP3, LRP8, LRRC23, LRRC27, LRRC37B, LRRC45, LRRC75B, LRRFIP1, LRRFIP2, LRRK1, LRSAM1, LSM14B, LSM7, LSR, LSS, LTB4R2, LTBP1, LTBP3, LTBP4, LTBR, LTO1, LYPLAL1, LYRM1, LYRM9, MAFK, MAN2A2, MAN2B2, MANEAL, MAP2K5, MAP2K6, MAP3K3, MAP3K7, MAP3K8, MAP4, MAP4K4, MAP7D1, MAPK12, MAPK7, MAPK8IP3, MAPK9, MARK2, MARK3, MAST2, MATCAP1, MATR3, MAZ, MBNL1, MCOLN1, MDM2, ME3, MECR, MED16, MED24, MED25, MEF2A, MEF2D, MEGF8, MEIS3, MELTF, MEN1, METRN, METTL14, METTL22, METTL25B, METTL26, METTL2B, METTL8, MFF, MFN2, MFSD12, MGAT5B, MGRN1, MIB2, MICAL1, MICAL3, MICALL1, MICALL2, MIDN, MIF4GD, MIGA2, MIIP, MINDY1, MINDY3, MITD1, MKNK2, MLLT10, MLPH, MLYCD, MMAB, MMD, MMP17, MMP24OS, MMS22L, MOB3A, MOK, MON1A, MON2, MORC4, MORN4, MOSPD1, MOSPD2, MPHOSPH9, MPND, MPPE1, MPRIP, MR1, MRI1, MRPL20, MRPL35, MRPL4, MRPL43, MRPL50, MRPL55, MRPS12, MRPS18A, MRPS18C, MRTFA, MSANTD2, MSANTD3, MSH5, MSI2, MSRB3, MTA1, MTCH1, MTCP1, MTERF1, MTERF4, MTFR1, MTFR1L, MTG2, MTHFD1L, MTHFSD, MTIF2, MTIF3, MTMR1, MTMR10, MTMR11, MTMR12, MTMR3, MTMR4, MTRFR, MTRR, MTSS2, MUC13, MUTYH, MXD3, MXD4, MYCBP2, MYEOV, MYLIP, MYNN, MYO18A, MYO5C, MYO9A, MYSM1, NAA16, NABP1, NADK, NADSYN1, NAIF1, NAPA, NASP, NAT1, NAT14, NBEAL2, NBPF1, NCAPD3, NCAPG2, NCBP3, NCOA2, NCOA7, NCOR1, NCOR2, NDE1, NDEL1, NDUFAF1, NECAB3, NECAP2, NECTIN1, NEDD4L, NEIL2, NEK6, NF1, NFIB, NFKB1, NFKBIB, NFKBID, NFKBIZ, NFRKB, NFX1, NGEF, NICN1, NIN, NINL, NIPSNAP1, NISCH, NIT2, NME4, NMNAT1, NOC2L, NOD1, NOM1, NOXA1, NPAS1, NPAS2, NPEPL1, NPHP3, NPIPA1, NPLOC4, NPM1, NPRL3, NQO2, NR1H3, NR2C1, NRBP2, NRCAM, NRG1, NRM, NSA2, NSD1, NSD2, NT5C, NT5C3A, NT5C3B, NUB1, NUCB2, NUDT14, NUDT19, NUDT2, NUDT22, NUDT7, NUMBL, NUP42, NUP58, NUP98, OBSCN, ODF2, OFD1, OGFOD2, OPLAH, OPTN, ORMDL1, OSBPL7, OSMR, OXR1, P2RX5, P4HTM, PABPC1L, PAGR1, PALLD, PALM, PAN2, PANK1, PAQR5, PAQR6, PARD3, PARP3, PARPBP, PAXBP1, PAXX, PC, PCDHA4, PCGF5, PCGF6, PCK2, PCM1, PCNX1, PCNX2, PCNX3, PCSK6, PCSK7, PCYT2, PDE4D, PDE8A, PDE9A, PDGFA, PDPK1, PDZK1, PELI3, PEX11G, PEX16, PFDN5, PFKFB4, PGAP2, PGAP3, PGGHG, PGPEP1, PGS1, PHACTR4, PHC1, PHC2, PHF12, PHF14, PHF19, PHF20L1, PHKA1, PHKA2, PHLDB2, PHOSPHO2, PHPT1, PHYKPL, PI4KA, PI4KB, PICK1, PIEZO1, PIF1, PIGF, PIGN, PIGO, PIKFYVE, PIP5K1A, PISD, PITPNM2, PKD1, PKD1L2, PKD2, PLA2G6, PLCB3, PLCB4, PLCG1, PLCH1, PLD1, PLEKHA1, PLEKHA5, PLEKHA6, PLEKHA7, PLEKHH1, PLEKHM2, PLOD2, PLXNA2, PLXNB1, PML, PMP22, PMS1, PNKP, PNPLA6, POLG2, POLL, POLR2H, POLR2J2, POLR3F, POMT1, POMT2, POPDC3, PORCN, POU6F1, PPARG, PPCDC, PPFIA1, PPIL2, PPIP5K2, PPM1B, PPM1F, PPP1R3E, PPP1R3F, PPP1R7, PPP1R8, PPP1R9A, PPP2R5B, PPP2R5D, PPP4R3A, PRAME, PRDM11, PRDM15, PRIMPOL, PRKAB2, PRKRIP1, PRMT2, PRMT7, PROC, PRODH, PRORP, PRP4K, PRPF3, PRPF31, PRPF39, PRPF40B, PRR13, PRR4, PRR5, PRRC2B, PRRC2C, PRRT1, PRRT3, PRSS53, PSIP1, PSMF1, PSMG4, PSRC1, PTK2B, PTPN4, PTPN6, PTPRF, PTPRJ, PTPRS, PXDC1, PYCR1, QTMAN, QTRT2, RAB11FIP2, RAB11FIP3, RAB15, RAB23, RAB40B, RAB4A, RABEP1, RABL2A, RABL2B, RAD51D, RAI14, RALGPS1, RALGPS2, RAPH1, RARG, RARS2, RASSF7, RBAK, RBCK1, RBFOX2, RBFOX3, RBIS, RBM10, RBM27, RBM33, RBM41, RBM48, RBM5, RBMX, RC3H2, RCC1, RELL2, RELT, REPIN1, REXO1, RFNG, RFT1, RFX2, RGS14, RGS19, RHBDD2, RHOBTB1, RHOBTB3, RHOQ, RIC8B, RIMKLB, RIMOC1, RIN2, RIN3, RIPK2, RLIG1, RLN2, RMDN1, RMI1, RNF135, RNF157, RNF167, RNF207, RNF212, RNF220, RNH1, RNPEPL1, ROGDI, RPAP3, RPGR, RPH3AL, RPL17, RPL23A, RPL28, RPL32, RPP14, RPP40, RPRD2, RPS18, RPS9, RPTOR, RRBP1, RREB1, RRN3, RSU1, RTEL1, RTKN, RTL8A, RTN2, RUFY1, RWDD2A, RWDD3, SACK1H, SAMD11, SARS2, SAT1, SBF1, SBF2, SBNO2, SCAMP5, SCARB1, SCML2, SCN9A, SCYL2, SDR39U1, SEC16A, SEC22C, SEC24B, SEC31A, SEC31B, SEMA4C, SEMA4F, SEMA6C, SENP5, SERPINB6, SETD5, SETMAR, SETX, SF1, SFI1, SFXN2, SGCB, SGF29, SGO1, SGSH, SGSM2, SH2B1, SH2D3A, SH3TC1, SHC1, SHFL, SHISA5, SHLD1, SIK3, SIM2, SIRAL2, SIRPA, SKP2, SLC12A5, SLC16A3, SLC19A1, SLC20A2, SLC22A17, SLC22A5, SLC23A1, SLC25A22, SLC25A23, SLC25A25, SLC25A26, SLC25A35, SLC25A40, SLC25A44, SLC26A11, SLC29A1, SLC35A3, SLC35B3, SLC35E1, SLC35F5, SLC35H1, SLC38A1, SLC38A12, SLC38A6, SLC38A7, SLC41A1, SLC44A1, SLC46A1, SLC47A1, SLC48A1, SLC67A1, SLC68A1, SLC7A6, SLC9A5, SLCO4A1, SLF1, SLF2, SMARCA1, SMARCA2, SMARCD1, SMARCD3, SMC5, SMIM29, SMPDL3A, SNAP25, SNCG, SNRNP27, SNRPA1, SNRPB, SNUPN, SNX14, SNX5, SOD2, SP110, SPACA6, SPAG4, SPART, SPATA20, SPATS2L, SPECC1, SPG11, SPHK1, SPHK2, SPIDR, SPIRE2, SPOUT1, SPRED2, SPTAN1, SPTBN2, SREBF1, SRSF10, SS18L1, SSBP4, SSH1, SSH2, ST6GAL2, ST6GALNAC4, ST7, ST7L, STAT4, STAT5B, STAT6, STIM2, STK11, STK32C, STK36, STK39, STRADA, STX18, STX1A, STX2, STXBP4, SUFU, SUGP2, SUPT16H, SUPT20H, SUPT5H, SURF2, SVIL, SWI5, SYCP2L, SYNGR3, SYNJ2, SYNJ2BP, SYNPO, SYP, SYTL2, TACC1, TACC2, TAF1, TAF1A, TAF1C, TAF8, TAFA5, TAGLN, TANGO2, TANK, TAPBP, TASP1, TBC1D16, TBC1D22A, TBC1D31, TBCEL, TBCK, TBL1X, TBL1XR1, TBX18, TBX3, TCEA2, TCF20, TCF25, TCF3, TCF7L2, TCIRG1, TCOF1, TDRKH, TECPR1, TEDC1, TEDC2, TEPSIN, TEX22, TEX261, TFAM, TGFBR2, TGIF1, THADA, THAP2, THAP7, THOC1, THOC2, THOC5, THOP1, THYN1, TIA1, TIAL1, TJP1, TM2D2, TM9SF4, TMCC1, TMEM116, TMEM132A, TMEM145, TMEM156, TMEM161B, TMEM164, TMEM175, TMEM181, TMEM183A, TMEM184A, TMEM222, TMEM225B, TMEM260, TMEM39B, TMEM44, TMEM63B, TMEM94, TMUB2, TMX2, TMX3, TNK2, TNNT1, TOP3B, TOPBP1, TOR2A, TPCN1, TPCN2, TPM1, TPM2, TPST1, TRA2A, TRAF4, TRAFD1, TRAIP, TRAPPC10, TRAPPC12, TRAPPC6B, TRERF1, TREX2, TRIM24, TRIM65, TRIM9, TRIML2, TRIO, TRIOBP, TRIP13, TRMO, TRMT13, TRMT1L, TRMT44, TROAP, TRPM2, TRPM7, TSC22D3, TSC22D4, TSLIG2, TSPAN4, TSPAN9, TST, TTC19, TTC23, TTC3, TTC38, TTL, TTLL3, TTLL6, TUBE1, TXNDC17, U2AF1, U2AF1L4, UAP1L1, UBE3A, UBE3B, UBOX5, UBXN11, UCKL1, UGT1A1, UPK3B, UPK3BL1, UPP1, URI1, UROS, USB1, USH1C, USP33, USP34, USP37, UTRN, UTY, VAMP2, VAMP4, VAPB, VAV2, VCF2, VEGFA, VEGFB, VEZF1, VHL, VMP1, VPS13A, VPS26C, VPS28, VPS29, VPS53, VSIG10, VTI1A, VWA7, WAC, WASF1, WASHC1, WASHC3, WASHC4, WDR18, WDR19, WDR27, WDR35, WDR44, WDR90, WDSUB1, WHAMM, WIPF1, WIZ, WNK1, WNK2, WNT3, WNT7B, WRAP73, WSB1, WWC3, XPC, XPR1, XRCC3, XRN1, XRRA1, YBX2, YJEFN3, YJU2B, YPEL3, YWHAZ, ZBED11, ZBTB25, ZBTB47, ZC2HC1A, ZC3H11A, ZC3H13, ZC3H18, ZCCHC10, ZDHHC4, ZER1, ZFAND5, ZFP90, ZFTRAF1, ZFYVE28, ZIC5, ZKSCAN8, ZMIZ2, ZMYM4, ZNF12, ZNF134, ZNF189, ZNF207, ZNF213, ZNF217, ZNF227, ZNF251, ZNF254, ZNF266, ZNF276, ZNF280D, ZNF283, ZNF317, ZNF333, ZNF33A, ZNF385A, ZNF394, ZNF449, ZNF451, ZNF512B, ZNF514, ZNF530, ZNF558, ZNF561, ZNF618, ZNF627, ZNF638, ZNF655, ZNF664, ZNF675, ZNF692, ZNF7, ZNF707, ZNF740, ZNF749, ZNF76, ZNF761, ZNF775, ZNF783, ZNF821, ZNF84, ZNF875, ZNG1A, ZNG1E, ZNG1F, ZRANB2, ZSCAN32, ZSCAN5A, ZSCAN9, ZSWIM7, ZSWIM8, ZUP1, ZXDC

Column: elife-55500-supp2.xlsx-sh_hnRNPK-GeneID
Genes (1576): AACS, AADAT, AAK1, AARSD1, ABCA7, ABCC10, ABCC3, ABCC4, ABCC5, ABCD4, ABHD14B, ABHD3, ABI2, ABLIM1, ABR, ACAD10, ACAD8, ACOT11, ACOT8, ACOT9, ACOX1, ACSF2, ACSF3, ACSL4, ACSS1, ACTMAP, ACTR1B, ADAM15, ADAM8, ADAMTS7, ADCK5, ADCY3, ADCY6, ADD3, ADGRB2, ADGRL2, ADH6, ADPRHL1, ADRM1, ADSS1, AFDN, AFG1L, AFMID, AFTPH, AGAP1, AGAP5, AGAP9, AGTPBP1, AHI1, AKAP17A, AKAP8L, AKAP9, AKR1C2, AKR1E2, AKT1, ALAD, ALDH4A1, ALG10B, ALG13, ALG2, ALS2CL, AMBRA1, AMDHD1, AMMECR1L, AMPD2, ANKAR, ANKHD1, ANKLE2, ANKMY1, ANKMY2, ANKRD10, ANKRD13A, ANKRD13D, ANKRD17, ANKRD18A, ANKRD23, ANKRD27, ANKRD52, ANKRD54, ANKS6, ANXA11, ANXA13, ANXA6, AOPEP, AP1B1, AP1S2, AP5Z1, APAF1, APH1B, APOBEC3F, ARAP3, ARFGAP1, ARFIP2, ARHGAP33, ARHGAP44, ARHGAP5, ARHGEF11, ARHGEF40, ARHGEF7, ARHGEF9, ARL14EP, ARMC7, ARMC8, ARMCX6, ARMH3, ARPC4-TTLL3, ARPP19, ARRB2, ARSK, ARSL, ARVCF, ASAP3, ASB9, ASH2L, ASIC1, ASIC3, ASL, ASMTL, ASPH, ASXL1, ASXL2, ATAT1, ATG13, ATG16L1, ATG16L2, ATG4B, ATP5MF, ATP5PF, ATP6V0A1, ATP6V1B1, ATRIP, ATRX, AURKB, AXIN1, AZIN1, B4GALNT4, B4GALT2, B4GALT3, BAG6, BAIAP2L2, BAZ1B, BAZ2B, BBIP1, BBLN, BCAP29, BCAS3, BCHE, BCL10, BCL2L2, BCL2L2-PABPN1, BCL9L, BCORL1, BCS1L, BDKRB2, BET1L, BICC1, BICD1, BICDL1, BICRA, BIN1, BIN3, BIVM, BIVM-ERCC5, BLOC1S1, BLTP1, BMP1, BNIP2, BOK, BOLA1, BPTF, BRCA1, BRCC3, BRD1, BRD7, BRF1, BROX, BRPF1, BSDC1, BSG, BTBD16, BTBD2, BTD, C11orf24, C12orf76, C1orf159, C1orf174, C1orf21, C1orf52, C20orf96, C21orf58, C6orf62, C8orf58, C9orf85, CA11, CAAP1, CACNG7, CACTIN, CALCOCO1, CALM2, CALML4, CAMKK2, CAPN2, CAPN7, CAPRIN2, CARD19, CARD8, CARS1, CASK, CASP7, CASP9, CAV2, CBS, CBX4, CCDC106, CCDC125, CCDC150, CCDC57, CCDC92, CCM2, CCNJL, CCNL2, CCNT2, CD151, CD40, CD44, CD46, CD47, CDA, CDC42BPA, CDCA7, CDK11A, CDK5RAP2, CEACAM1, CELSR1, CELSR2, CENPN, CEP131, CEP164, CEP170, CEP295, CEP41, CEP43, CEPT1, CERS4, CFAP68, CFLAR, CHCHD7, CHEK1, CHN1, CHRNA5, CIB2, CIMAP1B, CIZ1, CKLF, CLASP1, CLASRP, CLCC1, CLCN6, CLDND2, CLIP1, CLK1, CLMB, CLN6, CMPK1, CNEP1R1, CNPY3, CNTNAP3B, CNTRL, COASY, COG3, COG7, COL27A1, COL6A2, COMMD6, COPZ2, COQ10A, COQ8B, CORO2A, COX11, COX5B, CPNE2, CPSF4, CRAMP1, CRAT, CRB3, CRBN, CREB1, CREB3L4, CRELD1, CRELD2, CRK, CROCC, CRTC3, CRYZ, CSF1, CSNK1E, CST3, CSTPP1, CTIF, CTNND1, CTNS, CTSL, CUL5, CYB5D2, CYBC1, CYP4F3, D2HGDH, DAB2IP, DAPK2, DBP, DCAF10, DCAF15, DCAF7, DCAF8, DCAKD, DCBLD1, DCLK2, DCTN2, DCUN1D2, DDB2, DDR1, DDX10, DDX17, DDX59, DDX60L, DEAF1, DELE1, DEMA1, DENND10, DENND3, DENND4A, DENND5A, DERA, DESI1, DESI2, DGCR6, DGKA, DGKQ, DGLUCY, DGUOK, DHRS4L2, DIAPH1, DICER1, DIDO1, DIP2C, DIPK1B, DIS3L2, DLG4, DLG5, DLX4, DMKN, DMPK, DMXL2, DNAAF3, DNAAF4, DNAJB14, DNASE1, DNM1, DNM1L, DNMT1, DNMT3A, DNMT3B, DOCK10, DOCK5, DOCK6, DOCK9, DPH3, DPH5, DPH7, DPP7, DPP8, DPY19L3, DPY19L4, DPYD, DRC4, DST, DUS3L, DUSP18, DVL1, DYNC1I2, DYNC2LI1, ECHDC2, ECT2, EEPD1, EFEMP2, EGFR, EHBP1, EHBP1L1, EID2B, EIF3F, EIF4H, EIPR1, ELMOD3, ELOB, ELOVL5, EME1, EML1, EML2, ENDOV, ENGASE, ENO3, ENOSF1, ENTPD5, ENTPD6, EPB41, EPB41L1, EPB41L2, EPB41L4A, EPB41L5, EPC1, EPHB2, EPS8L1, EPS8L2, ERBIN, ERCC6L2, ERI2, ERICH1, ERVK3-1, ESPL1, ESYT2, ETFRF1, ETV4, ETV5, EXOC3, EXOC7, EZH1, FAAP100, FAM107B, FAM114A1, FAM131A, FAM135A, FAM149A, FAM168A, FAM177A1, FAM193B, FAM20C, FAM219B, FAM228B, FAM229B, FAM24B, FANCA, FANCC, FANCD2, FBL, FBRS, FBRSL1, FBXL18, FBXO17, FBXO22, FBXO38, FBXO44, FBXO46, FBXO9, FBXW11, FBXW5, FCHSD1, FCSK, FDPS, FGB, FGFR1, FHIP1B, FHIP2A, FHIP2B, FIBCD1, FIBP, FKBP10, FKBP15, FLCN, FLNA, FLNB, FLRT3, FLT4, FN1, FNBP1L, FNBP4, FOCAD, FOXP1, FOXRED2, FRYL, FSD1, FUBP1, FYRD1, FZD3, G2E3, G6PC3, GAL3ST1, GALNS, GALNT7, GALT, GANC, GAS2L1, GAS6, GATD1, GDPD5, GEM, GEMIN4, GEMIN7, GEMIN8, GGACT, GID4, GIT2, GLB1L2, GLG1, GLI4, GLP2R, GLYR1, GMPR2, GNPAT, GNPDA2, GOLGA4, GOLGA8A, GOLGA8B, GORAB, GPBP1, GPC2, GPR108, GPRASP2, GPSM1, GRAMD1A, GRB10, GRB7, GSDMB, GSK3A, GSK3B, GSTM4, GTF2IRD1, GTPBP10, GTPBP6, GTSE1, GUCD1, GUK1, GUSB, GYS1, H2AC6, HACL1, HAGHL, HAPLN3, HAUS5, HAUS7, HCFC1, HDAC10, HDAC11, HDAC7, HEATR3, HEATR6, HECTD1, HECW1, HEMK1, HES4, HEXD, HGSNAT, HIKESHI, HINT1, HM13, HMG20B, HMGCL, HMGN2, HNF4A, HNRNPA1, HNRNPDL, HNRNPH3, HNRNPM, HPCAL1, HR, HROB, HSD11B1L, HSF4, HSPA12A, HUWE1, HYAL3, ICAM3, IDH3B, IDH3G, IDUA, IFI27L1, IFT122, IFT140, IFT27, IFT80, IFT81, IFT88, IGFLR1, IGSF3, IKBKB, IMMP1L, IMPA1, IMPDH1, INCENP, ING2, ING3, ING5, INO80E, INPP5K, INVS, IPO8, IQCB1, IQSEC1, IQSEC2, ISOC2, IST1, ITGA2B, ITGA6, ITGB1BP1, ITGB3BP, ITM2C, ITPR3, ITSN1, IVD, IVNS1ABP, JADE2, JAG2, JMJD1C, KAT2A, KAT5, KAT7, KATNB1, KBTBD3, KCNAB2, KCTD13, KDM3A, KDM4C, KHDC4, KHSRP, KIAA0319, KIAA0586, KIAA1217, KIF13A, KIF18B, KIF21A, KIF23, KIFC2, KIFC3, KIRREL1, KITLG, KIZ, KLC1, KMT2D, KMT2E, KMT5A, KMT5B, KMT5C, KPNA4, KRABD3, KRAS, KRT7, KRT80, KSR1, KYAT1, L3HYPDH, L3MBTL2, LAMA5, LAMTOR3, LARP1B, LARP6, LCORL, LDLR, LEAP2, LENG8, LEPR, LGALS8, LHFPL2, LIMCH1, LIN7B, LINS1, LMBR1L, LMF1, LMNTD2, LMO7, LOC730098, LPIN1, LPIN3, LRCH3, LRIF1, LRP3, LRP8, LRRC23, LRRC27, LRRC37B, LRRC45, LRRC75B, LRRFIP1, LRRFIP2, LRRK1, LRSAM1, LSM14B, LSM7, LSR, LSS, LTB4R2, LTBP1, LTBP3, LTBP4, LTBR, LTO1, LYPLAL1, LYRM1, LYRM9, MAFK, MAN2A2, MAN2B2, MANEAL, MAP2K5, MAP2K6, MAP3K3, MAP3K7, MAP3K8, MAP4, MAP4K4, MAP7D1, MAPK12, MAPK7, MAPK8IP3, MAPK9, MARK2, MARK3, MAST2, MATCAP1, MATR3, MAZ, MBNL1, MCOLN1, MDM2, ME3, MECR, MED16, MED24, MED25, MEF2A, MEF2D, MEGF8, MEIS3, MELTF, MEN1, METRN, METTL14, METTL22, METTL25B, METTL26, METTL2B, METTL8, MFF, MFN2, MFSD12, MGAT5B, MGRN1, MIB2, MICAL1, MICAL3, MICALL1, MICALL2, MIDN, MIF4GD, MIGA2, MIIP, MINDY1, MINDY3, MITD1, MKNK2, MLLT10, MLPH, MLYCD, MMAB, MMD, MMP17, MMP24OS, MMS22L, MOB3A, MOK, MON1A, MON2, MORC4, MORN4, MOSPD1, MOSPD2, MPHOSPH9, MPND, MPPE1, MPRIP, MR1, MRI1, MRPL20, MRPL35, MRPL4, MRPL43, MRPL50, MRPL55, MRPS12, MRPS18A, MRPS18C, MRTFA, MSANTD2, MSANTD3, MSH5, MSI2, MSRB3, MTA1, MTCH1, MTCP1, MTERF1, MTERF4, MTFR1, MTFR1L, MTG2, MTHFD1L, MTHFSD, MTIF2, MTIF3, MTMR1, MTMR10, MTMR11, MTMR12, MTMR3, MTMR4, MTRFR, MTRR, MTSS2, MUC13, MUTYH, MXD3, MXD4, MYCBP2, MYEOV, MYLIP, MYNN, MYO18A, MYO5C, MYO9A, MYSM1, NAA16, NAA80, NABP1, NADK, NADSYN1, NAIF1, NAPA, NASP, NAT1, NAT14, NBEAL2, NBPF1, NCAPD3, NCAPG2, NCBP3, NCOA2, NCOA7, NCOR1, NCOR2, NDE1, NDEL1, NDUFAF1, NECAB3, NECAP2, NECTIN1, NEDD4L, NEIL2, NEK6, NF1, NFIB, NFKB1, NFKBIB, NFKBID, NFKBIZ, NFRKB, NFX1, NGEF, NICN1, NIN, NINL, NIPSNAP1, NISCH, NIT2, NME4, NMNAT1, NOC2L, NOD1, NOM1, NOXA1, NPAS1, NPAS2, NPHP3, NPIPA1, NPIPB12, NPLOC4, NPM1, NPRL3, NQO2, NR1H3, NR2C1, NRBP2, NRCAM, NRG1, NRM, NSA2, NSD1, NSD2, NT5C, NT5C3A, NT5C3B, NUB1, NUCB2, NUDT14, NUDT19, NUDT2, NUDT22, NUDT7, NUMBL, NUP42, NUP58, NUP98, OBSCN, ODF2, OFD1, OGFOD2, OPLAH, OPTN, ORMDL1, OSBPL7, OSMR, OXR1, P2RX5, P4HTM, PABPC1L, PALLD, PALM, PAN2, PANK1, PAQR5, PAQR6, PARD3, PARP3, PARPBP, PAXBP1, PAXX, PC, PCDHA4, PCGF5, PCGF6, PCK2, PCM1, PCNX1, PCNX2, PCNX3, PCSK6, PCSK7, PCYT2, PDE4D, PDE8A, PDE9A, PDGFA, PDPK1, PDZK1, PELI3, PEX11G, PEX16, PFDN5, PFKFB4, PGAP2, PGAP3, PGGHG, PGPEP1, PGS1, PHACTR4, PHC1, PHC2, PHF12, PHF14, PHF19, PHF20L1, PHKA1, PHKA2, PHLDB2, PHOSPHO2, PHPT1, PHYKPL, PI4KA, PI4KB, PICK1, PIEZO1, PIF1, PIGF, PIGN, PIGO, PIKFYVE, PIP5K1A, PISD, PITPNM2, PKD1, PKD1L2, PKD2, PLA2G6, PLCB3, PLCB4, PLCG1, PLCH1, PLD1, PLEKHA1, PLEKHA5, PLEKHA6, PLEKHA7, PLEKHH1, PLEKHM2, PLOD2, PLSCR3, PLXNA2, PLXNB1, PML, PMP22, PMS1, PNKP, PNPLA6, POLG2, POLL, POLR2H, POLR2J2, POLR3F, POMT1, POMT2, POPDC3, PORCN, POU6F1, PPARG, PPCDC, PPFIA1, PPIL2, PPIP5K2, PPM1B, PPM1F, PPP1R3E, PPP1R3F, PPP1R7, PPP1R8, PPP1R9A, PPP2R5B, PPP2R5D, PPP4R3A, PRAME, PRDM11, PRDM15, PRIMPOL, PRKAB2, PRKRIP1, PRMT2, PRMT7, PROC, PRODH, PRP4K, PRPF3, PRPF31, PRPF39, PRPF40B, PRR13, PRR4, PRR5, PRRC2C, PRRT1, PRRT3, PRSS53, PSIP1, PSMF1, PSMG4, PSRC1, PTK2B, PTPN4, PTPN6, PTPRF, PTPRJ, PTPRS, PWWP3A, PXDC1, PYCR1, QTMAN, QTRT2, RAB11FIP2, RAB11FIP3, RAB15, RAB23, RAB40B, RAB4A, RABEP1, RABL2A, RABL2B, RAD51D, RAI14, RALGPS1, RALGPS2, RAPH1, RARG, RARS2, RASSF7, RBAK, RBCK1, RBFOX2, RBFOX3, RBIS, RBM10, RBM27, RBM33, RBM41, RBM48, RBM5, RBMX, RC3H2, RCC1, RELL2, RELT, REPIN1, REXO1, RFNG, RFT1, RFX2, RGS14, RGS19, RHBDD2, RHOBTB1, RHOBTB3, RHOQ, RIC8B, RIMKLB, RIMOC1, RIN2, RIN3, RIPK2, RLIG1, RLN2, RMDN1, RMI1, RNF135, RNF157, RNF167, RNF207, RNF212, RNF220, RNH1, RNPEPL1, ROGDI, RPAP3, RPGR, RPH3AL, RPL17, RPL23A, RPL28, RPL32, RPP14, RPP40, RPRD2, RPS18, RPS9, RPTOR, RRBP1, RREB1, RRN3, RSU1, RTEL1, RTKN, RTL8A, RTN2, RUFY1, RWDD2A, RWDD3, SACK1H, SAMD11, SARS2, SAT1, SBF1, SBF2, SBNO2, SCAMP5, SCARB1, SCML2, SCN9A, SCYL2, SDR39U1, SEC16A, SEC22C, SEC24B, SEC31A, SEC31B, SEMA4C, SEMA4F, SEMA6C, SENP5, SEPTIN6, SERPINB6, SETD5, SETMAR, SETX, SF1, SFI1, SFXN2, SGCB, SGF29, SGO1, SGSH, SGSM2, SH2B1, SH2D3A, SH3TC1, SHC1, SHFL, SHISA5, SHLD1, SIK3, SIM2, SIRAL2, SIRPA, SKP2, SLC12A5, SLC16A3, SLC19A1, SLC20A2, SLC22A17, SLC22A5, SLC23A1, SLC25A22, SLC25A23, SLC25A25, SLC25A26, SLC25A35, SLC25A40, SLC25A44, SLC26A11, SLC29A1, SLC35A3, SLC35B3, SLC35E1, SLC35F5, SLC35H1, SLC38A1, SLC38A12, SLC38A6, SLC38A7, SLC41A1, SLC44A1, SLC46A1, SLC47A1, SLC48A1, SLC67A1, SLC68A1, SLC7A6, SLC9A5, SLCO4A1, SLF1, SLF2, SMARCA1, SMARCA2, SMARCD1, SMARCD3, SMC5, SMIM29, SMPDL3A, SNAP25, SNCG, SNRNP27, SNRPA1, SNRPB, SNUPN, SNX14, SNX5, SP110, SPACA6, SPAG4, SPART, SPATA20, SPATS2L, SPECC1, SPG11, SPHK1, SPHK2, SPIDR, SPIRE2, SPOUT1, SPRED2, SPTAN1, SPTBN2, SREBF1, SRSF10, SS18L1, SSBP4, SSH1, SSH2, ST6GAL2, ST6GALNAC4, ST7, ST7L, STAT4, STAT5B, STAT6, STIM2, STK11, STK32C, STK36, STK39, STRADA, STX18, STX1A, STX2, STXBP4, SUFU, SUGP2, SUPT16H, SUPT20H, SUPT5H, SURF2, SVIL, SWI5, SYCP2L, SYNGR3, SYNJ2, SYNJ2BP, SYNPO, SYP, SYTL2, TACC1, TACC2, TAF1, TAF1A, TAF1C, TAF8, TAFA5, TAFAZZIN, TAGLN, TANGO2, TANK, TAPBP, TASP1, TBC1D16, TBC1D22A, TBC1D31, TBCEL, TBCK, TBL1X, TBL1XR1, TBX18, TBX3, TCEA2, TCF20, TCF25, TCF3, TCF7L2, TCIRG1, TCOF1, TDRKH, TECPR1, TEDC1, TEDC2, TEPSIN, TEX22, TEX261, TFAM, TGFBR2, TGIF1, THADA, THAP2, THAP7, THOC1, THOC2, THOC5, THOP1, THYN1, TIA1, TIAL1, TJP1, TM2D2, TM9SF4, TMCC1, TMEM116, TMEM132A, TMEM145, TMEM156, TMEM161B, TMEM164, TMEM175, TMEM181, TMEM183A, TMEM184A, TMEM222, TMEM225B, TMEM260, TMEM39B, TMEM44, TMEM63B, TMEM94, TMUB2, TMX2, TMX3, TNK2, TNNT1, TOP3B, TOPBP1, TOR2A, TPCN1, TPCN2, TPM1, TPM2, TPST1, TRA2A, TRAF4, TRAFD1, TRAIP, TRAPPC10, TRAPPC12, TRAPPC6B, TRERF1, TREX2, TRIM24, TRIM65, TRIM9, TRIML2, TRIO, TRIOBP, TRIP13, TRMO, TRMT13, TRMT1L, TRMT44, TROAP, TRPM2, TRPM7, TSC22D3, TSC22D4, TSLIG2, TSPAN4, TSPAN9, TST, TTC19, TTC23, TTC3, TTC38, TTL, TTLL3, TTLL6, TUBE1, TXNDC17, U2AF1, U2AF1L4, UAP1L1, UBE3A, UBE3B, UBOX5, UBXN11, UCKL1, UGT1A1, UPK3B, UPK3BL1, UPP1, URI1, UROS, USB1, USH1C, USP33, USP34, USP37, UTRN, UTY, VAMP2, VAMP4, VAPB, VAV2, VCF2, VEGFA, VEGFB, VEZF1, VHL, VMP1, VPS13A, VPS26C, VPS28, VPS29, VPS53, VSIG10, VTI1A, VWA7, WAC, WASF1, WASHC1, WASHC3, WASHC4, WDR18, WDR19, WDR27, WDR35, WDR44, WDR90, WDSUB1, WHAMM, WIPF1, WIZ, WNK1, WNK2, WNT3, WNT7B, WRAP73, WSB1, WWC3, XPC, XPR1, XRCC3, XRN1, XRRA1, YBX2, YJEFN3, YJU2B, YPEL3, YWHAZ, ZBED11, ZBTB25, ZBTB47, ZC2HC1A, ZC3H11A, ZC3H13, ZC3H18, ZCCHC10, ZDHHC4, ZER1, ZFAND5, ZFP90, ZFTRAF1, ZFYVE28, ZIC5, ZKSCAN8, ZMIZ2, ZMYM4, ZNF12, ZNF134, ZNF189, ZNF207, ZNF213, ZNF217, ZNF227, ZNF251, ZNF254, ZNF266, ZNF276, ZNF280D, ZNF283, ZNF317, ZNF333, ZNF33A, ZNF385A, ZNF394, ZNF449, ZNF451, ZNF512B, ZNF514, ZNF530, ZNF558, ZNF561, ZNF618, ZNF627, ZNF638, ZNF655, ZNF664, ZNF675, ZNF692, ZNF7, ZNF707, ZNF740, ZNF749, ZNF76, ZNF761, ZNF775, ZNF783, ZNF821, ZNF84, ZNF875, ZNG1A, ZNG1E, ZNG1F, ZRANB2, ZSCAN32, ZSCAN5A, ZSCAN9, ZSWIM7, ZSWIM8, ZUP1, ZXDC

Column: elife-55500-supp3.xlsx-siRNAs-Gene_Symbol
Caption: Pulser Xcell (settings used were default A549 cell program). AMO sequences are detailed in **Supplementary file 3**  Primers used in this study.Sequences are given for siRNAs for screen (page 1), primers for RT-PCR (page 2), splice-blocking AMOs (page 3), primers for qPCR (page 4), and primers for primer extension analysis of IAV (page 5)
Genes (56): ABCD4, AGAP3, ARHGAP12, ARL14EP, ASB1, ASXL1, B4GALT3, C1orf52, CBX4, CCNT2, CHD2, CLASP1, CLK1, CREB1, DNAJB6, ECHDC2, EIF4A2, EIF4H, ENTREP3, EPC1, ERI2, FBXO22, GPBP1, GRAMD1A, HEATR3, IP6K2, IQCB1, LDLR, MANBA, MGAT5B, NCOR2, NR1D2, PALLD, PANK1, PAXBP1, PDE8A, PEX1, POM121, PPIP5K2, PPP4R3A, PTHLH, RAB11FIP3, RASA2, REPIN1, RIPK4, RWDD3, SETD5, SETX, SLC25A36, SNX4, STRN3, TNRC6A, TRIM11, TSEN54, VEZF1, YTHDF1

Column: elife-55500-supp3.xlsx-RT-PCR-Gene_name
Genes (10): ASXL1, C1orf52, CLK1, CREB1, FBXO22, IQCB1, PAXBP1, PPIP5K2, RAB11FIP3, REPIN1

Column: elife-55500-supp3.xlsx-AMO-Gene_name
Genes (7): CLK1, CREB1, ERI2, IQCB1, PPIP5K2, RAB11FIP3, REPIN1

Column: elife-55500-supp3.xlsx-qPCR-Gene_name
Genes (13): B4GALT3, C1orf52, CLK1, CREB1, EIF4H, ERI2, GAPDH, IFIT1, IQCB1, PALLD, PPIP5K2, RAB11FIP3, REPIN1
